Paper: PMC6043800
Source: Rummagene, which extracts columns of genes from supplementary tables. Genes are given as human symbols even where the study used another organism, and not in the table's order.

Column: fimmu-09-01523.nxml--Subfamily
Caption: amphibians, where it is involved in dorsoventral patterning and Spemann organizer formation. At least **2**  Summary of toll-like receptors (TLRs) in vertebratesTLR1TLR3TLR4TLR5TLR7TLR11
Genes (5): TLR1 TLR3 TLR4 TLR5 TLR7
